Gene lists read by software from the paper's tables and supplementary files (Rummagene). Names were converted to human gene symbols, whatever the organism studied; row order is not kept.

Genes (570): AARS1, ABCA5, ABCA7, ABCC1, ABHD17C, ACOT11, ACSF2, ACSL4, ACVR2A, ACVRL1, ADAM8, ADAMDEC1, ADGRA2, ADGRL2, ADH1B, AFF3, AFG3L2, AGMAT, AHNAK2, AKAP1, ANKS4B, ANLN, ANTXR1, ANXA2, ANXA6, APLP2, APOL1, APOL2, APOL3, APOL6, APPL2, ARHGAP30, ARHGAP44, ARHGEF17, ARHGEF3, ARHGEF9, ARPC1B, ASRGL1, ATG2A, ATP10B, B2M, B3GNT7, B4GALT1, BAG2, BAIAP2L1, BAIAP3, BATF2, BCL2A1, BIRC3, BPHL, BTN3A1, C1R, C1S, C2, C2CD2L, C2CD4A, C3, C4B, C6orf132, CALD1, CALR, CALU, CAP1, CARD10, CARD14, CARD9, CASP1, CASP10, CASP4, CASP5, CASP7, CAVIN1, CBX7, CCDC183, CCDC80, CCL19, CCL20, CCNF, CCR7, CD274, CD300A, CD3D, CD40, CD55, CD74, CD82, CDC25B, CDC42EP4, CDCP1, CDH1, CDH17, CDKN1A, CEACAM5, CEACAM6, CFB, CFH, CHGA, CHL1, CHST11, CIITA, CIMAP1B, CKAP4, CLEC7A, CLIC2, CLUH, CNN1, CNTN4, COBL, COL17A1, COL1A1, COL1A2, COL7A1, CORO1A, COTL1, CPEB4, CR2, CRB3, CREB5, CREBRF, CSF1R, CSF2RB, CSF3R, CSRP1, CTLA4, CTSD, CTSO, CTSS, CXCL1, CXCL10, CXCL2, CXCL3, CXCL6, CYBC1, CYP2J2, CYRIA, CYTH4, DAPP1, DCHS1, DCLK1, DDR2, DDX60, DES, DGAT1, DLC1, DNAH8, DNAJC3, DNMBP, DNMT1, DOCK2, DRAM1, DSG2, DTX3L, DUOX2, DUOXA2, DYNC2H1, DYSF, EDNRA, EEIG1, EFEMP1, EGR1, EGR3, EHF, EIF2B3, ELF4, ELL2, EML1, ENO1, ENTPD5, EPCAM, EPHA4, EPN1, EPS8L3, EPSTI1, ERG, ERI1, ESAM, ETS1, FBN1, FBP1, FBXO6, FERMT2, FFAR2, FGD2, FGR, FHL1, FKBP11, FLNC, FLOT2, FMNL1, FMOD, FSCN1, FSD1L, GAB3, GALK1, GALNT2, GALNT5, GALNT6, GBP1, GBP2, GBP4, GCNT2, GGT5, GIMAP4, GMFG, GNG11, GOLM1, GPC4, GPX2, GRINA, GRN, GTPBP1, GUCY1B1, HAPLN3, HDAC5, HDAC7, HELZ2, HEPACAM2, HERC5, HEXD, HIF1A, HK2, HLA-B, HLA-DMA, HLA-DRA, HLA-E, HM13, HS1BP3, HSP90B1, HSPA5, HSPG2, HYOU1, ICAM1, IDO1, IFFO1, IFI16, IFI27, IFI35, IFI44L, IFI6, IFIT1, IFIT2, IFIT3, IFITM1, IFITM3, IL12RB1, IL17REL, IL1B, IL21R, IL2RA, IL4I1, INAVA, IQSEC1, IRAK3, IRF1, IRF7, ISG15, ITGA11, ITGA4, ITGA6, ITPR1, ITPRIP, JAK2, JAM3, JOSD1, KCND3, KNL1, KRT20, KYNU, LAD1, LAMA5, LAMB3, LAP3, LAPTM5, LAX1, LCP2, LGALS3, LGALS3BP, LGI2, LHX4, LILRB2, LIMK1, LIN7A, LIPG, LMF2, LMOD1, LOXL2, LPCAT1, LPGAT1, LRIG1, LRRC1, LRRC19, LRRC8C, LTB, LYL1, LYN, MAD2L2, MAFF, MAGEH1, MAML2, MAP1S, MAP3K8, MARS2, MARVELD2, MCC, MCL1, MCM2, MDFIC, MECOM, MEFV, MICALL2, MIPOL1, MISP, MMP7, MMRN1, MMRN2, MOCS1, MPDZ, MTCL1, MUC1, MUC4, MUSK, MX1, MX2, MXD1, MYBL2, MYCT1, MYH14, MYO7B, MZB1, N4BP2L1, NAALADL1, NAB2, NAMPT, NBPF1, NCKAP1L, NCOA7, NECTIN2, NEU1, NEURL1, NFKB2, NFKBIA, NFKBIE, NHERF1, NID1, NLRC5, NMI, NOL6, NOS2, NR3C2, NUCB2, NXF3, OAF, OAS2, OAS3, OGFR, OLFM4, OLFML1, OPHN1, OSMR, P3H1, PABPC1L, PACC1, PACS1, PARP10, PARP12, PARP14, PARP3, PARP9, PBXIP1, PCDH1, PCK1, PDE4B, PDIA3, PDIA4, PDIA6, PDLIM7, PDPN, PDZK1IP1, PFKFB4, PGF, PHF1, PHLDA1, PI3, PIM2, PIM3, PKN1, PLA2G2D, PLAAT4, PLAC8, PLCB3, PLCG2, PLCL2, PLEK, PLEKHO2, PLIN2, PLK3, PLLP, PLS1, PLXND1, PML, PNPLA7, PNPT1, PPARA, PPIB, PPP1R3B, PPP2R3A, PRPS1, PRSS8, PRUNE2, PSMA3, PSMB8, PSMB9, PSME1, PSME2, PSME4, PTAFR, PTGFR, PTGR1, PTGS2, PTPN14, PTPRE, PTPRH, PUM3, PUS7, RALGPS2, RAMP3, RASSF8, RBM38, RBMS1, REC8, REG1A, REG1B, RGMB, RHBDF2, RIPOR3, RNF145, RNF149, RNF213, RPN2, RUNX3, S100A8, S100A9, SACK1A, SAMD9, SAMD9L, SAT1, SATB2, SBNO2, SDCBP, SEC61B, SECTM1, SELE, SEMA3D, SEMA4D, SEMA4G, SEMA7A, SERPINA1, SERPINB1, SERPINE1, SETD7, SH2D3C, SH3PXD2B, SH3RF2, SHFL, SIPA1L3, SLC1A4, SLC25A22, SLC25A37, SLC26A2, SLC2A1, SLC2A3, SLC35A3, SLC49A4, SLC5A6, SLC67A1, SLC9A9, SOCS1, SOCS3, SOD1, SP100, SPINT2, SQSTM1, SRGN, SSR4, ST8SIA4, STAT1, STAT2, STING1, STON1, STRIP2, STT3A, SUCLG1, SULT1C2, TACC3, TAGAP, TAP1, TCF4, TCOF1, TCP11L2, TESC, TGIF2, TGM2, THEMIS2, THY1, TIMP1, TIPE1, TKFC, TLN2, TLR3, TM4SF18, TMC8, TMED9, TMEM127, TMEM165, TMEM47, TMEM54, TMEM98, TNFRSF10C, TNFRSF4, TNFRSF9, TNFSF10, TNFSF14, TNIP1, TNIP3, TOMM40, TPK1, TRAFD1, TRIB1, TRIM14, TRIM15, TRIM21, TRIM22, TRIM25, TRIM69, TRPC1, TRPV2, TSPAN1, TSPAN11, TTC39A, TUBA1C, TYMP, TYROBP, UBE2L6, UNC13D, UNKL, USH1C, VCAM1, VDR, VIL1, VIPR1, VWA1, WARS1, WNK2, WNK4, WNT5A, WWTR1, XAF1, XBP1, XRN1, YPEL3, YPEL5, ZBP1, ZC3H12A, ZDHHC23, ZNF532, ZNF540, ZNF704, ZNFX1, ZYX, ZZEF1
Column: mmc1.xlsx-Supplementary_Table_23-Unnamed_42
Caption: Supplementary Tables 1-16, 18-20, and 22-24

Genes (1008): ABCA13, ABCA7, ABCC1, ABHD11, ABHD17C, ABHD6, ABTB1, ACBD4, ACBD6, ACOT11, ACOT7, ACOX2, ACSF2, ACSL3, ACSL4, ACSL5, ACVR2A, ACY3, ADAM8, ADAMTS10, ADAMTS12, ADAMTS15, ADAMTS4, ADAMTS7, ADGRE2, ADGRG3, ADGRL2, ADH1B, AFAP1L1, AFG3L2, AHNAK2, AHR, AKAP1, AKIRIN2, AKR7A3, AKR7L, ALDH1A1, ALDH3B1, ALKBH7, ALOX5, ALPL, AMOTL1, ANGPT2, ANGPTL1, ANKRD40CL, ANKS4B, ANLN, ANO7, ANTXR1, ANXA6, AP2B1, AP4M1, APIP, APLP2, APOBEC3G, APOL1, APOL3, APOL4, APOL6, ARF4, ARFGEF3, ARHGAP15, ARHGAP30, ARHGAP31, ARHGEF3, ARHGEF9, ARL10, ARL4C, ARPC1B, ASB2, ASCC3, ASRGL1, ATF7IP2, ATG16L2, ATOH1, ATP10B, ATP10D, ATP7B, B2M, B3GNT2, B3GNT9, B4GALT1, BAIAP3, BASP1, BATF2, BCL2A1, BCL3, BCL6, BCO1, BEST1, BGN, BIN2, BIRC3, BMAL2, BPHL, BST1, BST2, C1R, C2, C2CD2L, C2CD4A, C2CD4B, C3, C4A, C4B, C6orf132, CACNA1E, CACNA2D1, CACNB3, CALHM5, CALR, CALU, CANT1, CAPN12, CAPS2, CARD10, CARD14, CARD16, CARD9, CASP1, CASP10, CASP4, CASP5, CASP7, CASP8, CAV1, CAVIN1, CBX7, CCDC102B, CCDC146, CCDC183, CCDC3, CCDC71L, CCDC88B, CCL19, CCL20, CCL21, CCN1, CCNF, CCR7, CD151, CD274, CD276, CD300A, CD302, CD40, CD44, CD55, CD7, CD74, CD80, CD82, CDC25B, CDC42EP4, CDC42EP5, CDC50B, CDCP1, CDH1, CDH17, CDH6, CDKN1A, CEACAM1, CEACAM6, CEBPB, CEMIP, CEP126, CEP128, CEP170, CERCAM, CERKL, CETP, CFAP69, CFAP70, CFB, CFH, CGN, CH25H, CHI3L1, CHL1, CHMP1A, CHRM3, CHST11, CHST3, CIITA, CIMAP1B, CKAP4, CLDN5, CLEC17A, CLEC7A, CLIC2, CLIC5, CLIP4, CLSTN3, CMPK2, CNDP2, CNN2, CNNM2, CNTN4, CNTNAP1, COBL, COL17A1, COL1A1, COL1A2, COL27A1, COL3A1, COL4A2, COL7A1, COTL1, COX7A1, CP, CPEB4, CPXM1, CRACD, CRELD2, CSF2RB, CSF3R, CSGALNACT2, CSMD2, CSRP1, CTLA4, CTSO, CTSS, CX3CL1, CXCL1, CXCL10, CXCL13, CXCL2, CXCL5, CXCL6, CYBC1, CYLD, CYP4F3, CYP7B1, CYRIA, CYTH4, DAPP1, DCLK2, DDAH1, DDR2, DDX60, DDX60L, DES, DEXI, DGAT1, DHRS12, DHX58, DMBT1, DNAH8, DNAJC3, DNAJC4, DOCK4, DOCK5, DOK4, DPY19L1, DPYD, DRAM1, DSE, DSG2, DTX3L, DTX4, DUOX2, DUOXA2, DUSP10, DUSP2, DYNC2H1, DYRK3, DYSF, ECM1, EDNRA, EEIG1, EFEMP1, EGR3, EHD1, EHD4, EHF, EID3, EIF4A1, ELF3, ELF4, ELL2, ELOVL7, EML1, ENO1, ENPP2, ENTPD5, ENTPD8, EPCAM, EPHB1, EPN1, EPS8L3, EPSTI1, ERI1, ETV7, EVA1A, EXD3, F3, FAAH, FADS1, FAIM2, FAM110A, FAM151A, FAM167B, FAP, FAXDC2, FBP1, FBXO34, FBXO6, FER1L6, FERMT2, FERMT3, FES, FFAR2, FGD2, FGD6, FGR, FHOD3, FILIP1, FKBP11, FLACC1, FLI1, FLNC, FLT1, FMOD, FN3KRP, FNDC1, FNDC3B, FSD1L, FUOM, GAB2, GAB3, GABARAPL1, GABRP, GALK1, GALNT2, GAS2L1, GAS7, GASK1B, GBP1, GBP2, GBP3, GBP4, GCNA, GCNT2, GDPD5, GGT5, GIMAP2, GIMAP4, GLP2R, GLS2, GLUL, GNE, GOT1, GPA33, GPR35, GPX2, GRINA, GRN, GSDMB, GSTM3, GTPBP1, GUCY1A1, H1-10, H2AX, HAPLN3, HELZ2, HEPACAM2, HERC5, HERC6, HEXD, HIF1A, HIF3A, HIVEP3, HK2, HLA-A, HLA-B, HLA-C, HLA-DMA, HLA-E, HLA-F, HLF, HM13, HPS5, HPSE, HS1BP3, HSD3B7, HSP90B1, HSPG2, HYCC1, HYOU1, HYPK, ICAM1, IDO1, IFFO1, IFFO2, IFI16, IFI27, IFI35, IFI44, IFI44L, IFI6, IFIH1, IFIT1, IFIT2, IFIT3, IFIT5, IFITM1, IFITM2, IFITM3, IFNGR1, IGFBP3, IKBIP, IL12RB1, IL15, IL15RA, IL17REL, IL18, IL1B, IL22RA1, IL2RA, IL34, IL4I1, IL6R, IL7, INCENP, INKA2, INMT, INPP5E, INSC, IQSEC1, IRAG1, IRAK3, IRF1, IRF7, IRF9, ISG15, ISLR, ITGA11, ITGA2, ITGA4, ITGA6, ITGA9, ITGB2, ITGB6, ITPR1, ITPRIP, JAK2, JAM3, KALRN, KAT2B, KCND3, KIAA0513, KIAA0930, KIAA1755, KIF13B, KIF18B, KIFAP3, KLF2, KLHL14, KLHL17, KNL1, KRT20, KYNU, LAMA5, LAP3, LAPTM5, LAYN, LCA5, LCN10, LCP2, LFNG, LGALS3BP, LGI2, LGR4, LHPP, LHX4, LIF, LILRB2, LIMK1, LIN7A, LIPG, LITAF, LMF2, LMTK2, LOXL2, LPCAT1, LPIN1, LRCH2, LRIG1, LRRC1, LRRC46, LRRC59, LRRC8C, LYL1, LYN, LYRM7, MAD2L2, MADCAM1, MAFF, MAGEH1, MAML2, MAP1LC3A, MAP3K12, MAP3K20, MAP3K21, MAP3K6, MAP3K8, MARS2, MARVELD2, MATN2, MCAM, MCC, MCL1, MDFIC, MDK, MECOM, MEF2C, MEFV, MFGE8, MICALL2, MICB, MISP, MLKL, MMD, MMP1, MMP14, MMP17, MMP19, MMP25, MMP7, MMP9, MNX1, MOCS1, MOXD1, MPDZ, MR1, MRGPRF, MSRA, MTCL1, MUC1, MUC17, MUC4, MUSK, MX1, MX2, MXD1, MXRA5, MYCL, MYCT1, MYDGF, MYO15A, MYO15B, MYO5B, MYO7B, MYPOP, MYRF, N4BP2L1, NAB2, NABP1, NAF1, NAMPT, NBPF1, NCALD, NCF2, NCKAP1L, NCKAP5L, NDST1, NDUFAF4, NDUFV1, NEU1, NEURL1, NFKB2, NFKBIA, NFKBIE, NFKBIZ, NHERF4, NLGN3, NLRC5, NMI, NOD2, NOMO2, NOS2, NOTCH4, NPAS2, NR3C2, NR4A3, NT5C3A, NT5DC2, NUCB2, NUP210, OAF, OAS1, OAS2, OAS3, OBSL1, OCLN, OGDH, OGFR, OLFM4, OR2I1, ORAI2, OSGIN1, OTUD1, OVOL1, P2RX7, P2RY13, P2RY2, P2RY6, P3H1, PABIR3, PACC1, PACS1, PANX1, PAQR5, PARP10, PARP12, PARP14, PARP3, PARP9, PCDH1, PCK1, PDE4B, PDIA3, PDIA4, PDIA5, PDIA6, PDK4, PDPN, PDZK1IP1, PFKFB3, PFKFB4, PGF, PGK1, PGM2L1, PHC1, PHF1, PHLDA1, PHLDB1, PI3, PIAS3, PIM2, PIM3, PKDCC, PKN1, PLA2G2D, PLA2G4A, PLA2G6, PLAAT3, PLAAT4, PLAC8, PLAU, PLCB3, PLCL2, PLEK, PLEKHA4, PLEKHF1, PLEKHG4, PLIN2, PLK3, PLS1, PLSCR1, PLXND1, PML, PNPLA7, PNPT1, POLD3, PPARA, PPIC, PPM1H, PPP1R1B, PPP2R3A, PPP6R1, PRDM1, PREX1, PRKAB2, PRKD1, PRMT6, PROM2, PRR5, PRSS23, PRSS8, PRTFDC1, PRUNE2, PRXL2A, PSMB10, PSMB8, PSMB9, PSME1, PSME2, PSME4, PTAFR, PTGFR, PTGS2, PTPN14, PTPRE, PTPRH, PTPRJ, PUS7, PYGO1, QPCTL, QTRT1, RAB11FIP5, RAB24, RALGDS, RALGPS2, RAMP2, RAMP3, RAP1GAP, RAPH1, RASGRP4, RASSF7, RASSF8, RBM43, RDH11, RDX, REC8, REG1B, REG3G, REL, RELL2, RFK, RFTN1, RFX5, RGS1, RGS16, RHBDD3, RHBDF2, RHPN1, RIGI, RIMS3, RIPK2, RIPK3, RIPK4, RNASEH2B, RNF144B, RNF145, RNF149, RNF213, RNF24, RP2, RPN2, RPS6KA2, RRAGC, RRM2B, RTEL1, RTP4, RUFY4, RUNX1, RUNX3, S100A8, S100A9, SACK1A, SACK1F, SAMD4A, SAMD9, SAMD9L, SAMHD1, SAT1, SATB1, SATB2, SBNO2, SCD5, SDC2, SDCBP, SEC11C, SEC61A1, SEC61B, SECTM1, SELE, SELL, SEMA3B, SEMA4D, SEMA4F, SEMA7A, SERHL2, SERPINA1, SERPINA3, SERPINB1, SERPINE1, SERPINF1, SERPING1, SESN1, SETD7, SFXN5, SH3D19, SH3RF3, SHC2, SHFL, SHISA5, SIRPB1, SLC12A7, SLC1A1, SLC1A2, SLC1A4, SLC25A1, SLC25A22, SLC25A37, SLC25A45, SLC2A1, SLC2A3, SLC31A1, SLC49A4, SLC52A3, SLC5A11, SLC5A6, SLC6A16, SLC7A1, SLC9A7, SLC9A9, SLCO5A1, SMARCA1, SMPD3, SNPH, SOCS1, SOCS3, SOD1, SOD2, SORCS2, SOX13, SP100, SP110, SP140L, SPDEF, SPINT2, SPON2, SQSTM1, SRGN, ST8SIA4, STARD10, STAT1, STAT2, STAT3, STK17A, STK17B, STOM, STON1, STRIP2, STS, STT3A, STXBP1, SULT1C2, SUOX, SYNC, SYNDIG1, SYNE1, SYNGR2, SYT7, TACC3, TAF13, TAGAP, TANC2, TAP1, TAP2, TAPBP, TBC1D2, TBC1D32, TBC1D9, TBKBP1, TBXAS1, TCAF2, TCF4, TCIRG1, TCOF1, TCP11L1, TDO2, TESC, TG, TGIF2, TGM2, THBS2, THEMIS2, TIFA, TIMELESS, TIMP1, TINAGL1, TKFC, TLL1, TLN2, TLR2, TLR3, TMC5, TMED3, TMED9, TMEM106A, TMEM116, TMEM127, TMEM132A, TMEM140, TMEM163, TMEM170A, TMEM176B, TMEM198, TMEM45B, TMEM47, TMEM54, TMEM80, TMEM86B, TMEM98, TNF, TNFAIP2, TNFAIP3, TNFRSF10A, TNFRSF10B, TNFRSF10C, TNFRSF9, TNFSF10, TNFSF13B, TNFSF14, TNIP1, TNIP3, TOB1, TOMM40, TP53I13, TP53INP1, TPD52, TPK1, TPM1, TPMT, TPRG1L, TRABD2A, TRAFD1, TRIB1, TRIM14, TRIM15, TRIM17, TRIM21, TRIM22, TRIM25, TRIM3, TRIM40, TRIM69, TRPC1, TRPM6, TRPS1, TRPV2, TSEN2, TSPAN1, TSPAN11, TSPAN33, TSPAN5, TTC39A, TTC39B, TTC39C, TTC7B, TTYH2, TTYH3, TUBB6, TXLNB, TYMP, UAP1L1, UBA6, UBE2D1, UBE2L6, UGT8, ULK1, UNC13D, UNC5CL, UNKL, UPP1, USH1C, USP43, VARS1, VASH1, VASP, VAT1L, VAV1, VCAM1, VEGFB, VIL1, VIM, VMA22, VNN2, VWA1, WARS1, WBP1, WIPF1, WNK2, WNK4, WTIP, WWTR1, XAF1, XBP1, XRN1, YPEL2, YPEL3, YPEL5, ZBED3, ZBP1, ZBTB20, ZBTB39, ZBTB46, ZBTB47, ZC3H12A, ZCCHC24, ZDHHC9, ZNF202, ZNF213, ZNF439, ZNF512B, ZNF532, ZNF559, ZNF577, ZNF606, ZNF608, ZNF671, ZNFX1, ZSWIM5, ZYX, ZZEF1
Column: mmc1.xlsx-Supplementary_Table_23-Unnamed_44
Caption: Supplementary Tables 1-16, 18-20, and 22-24

Genes (160): ABCA5, ACSL4, AMD1, ANLN, ANXA2, APOL1, APOL2, APOL3, APOL6, ARHGEF9, B2M, B3GNT7, BZW1, C2CD2L, CASP1, CASP10, CASP7, CBX7, CCNF, CD274, CD74, CD82, CDKN1A, CEACAM5, CEACAM6, CIITA, CIMAP1B, CKAP4, CNN1, COL17A1, COTL1, CREBRF, CSF2RB, CSF3R, CSRP1, CXCL1, CXCL2, CXCL3, CYTH4, DDX60, DNAJC3, DOCK2, DTX3L, EIF2B3, EPSTI1, FBP1, GALK1, GBP1, GBP2, GBP4, GLRX3, GRINA, HDAC7, HERC5, HK2, HLA-B, HLA-DMA, HLA-DRA, HLA-E, HYOU1, IFI27, IFI35, IFI44L, IFI6, IFIT1, IFIT2, IFIT3, IFITM1, IFITM3, IL12RB1, IL1B, IRF1, IRF7, ISG15, ITGA2, ITGA4, ITGA6, JAK2, KHK, KNL1, KRT20, LAP3, LCP2, LGALS3, LGALS3BP, LILRB2, LIMK1, LRIG1, LRRC59, MAP3K8, MIPOL1, MX1, MX2, MXD1, N4BP2L1, NCKAP1L, NECTIN2, NLRC5, NMI, NOS2, OAS2, OAS3, OGFR, PARP12, PARP14, PARP3, PARP9, PBXIP1, PDE4B, PFKFB4, PHF1, PLAC8, PML, PSMB8, PSMB9, PSME2, RBM38, RGMB, RHBDF2, RNF145, RNF149, RNF213, S100A16, SAMD9, SAMD9L, SBNO2, SDCBP, SECTM1, SERPINB1, SHFL, SLC26A2, SLC2A1, SLC49A4, SOCS1, SP100, STAT1, TACC3, TAP1, TLR3, TMC8, TMED9, TMEM165, TMEM54, TNFSF10, TRAFD1, TRIM15, TRIM21, TRIM22, TRIM69, TSPAN1, TUBA1C, TUBB4B, TYMP, UBE2L6, WARS1, XAF1, XRN1, ZBP1, ZNFX1, ZYX
Column: mmc1.xlsx-Supplementary_Table_23-Unnamed_48
Caption: Supplementary Tables 1-16, 18-20, and 22-24

Genes (318): ACSL3, ACTG1, ADAMTS15, ADAP1, ALKBH7, ANKRD40CL, AP2B1, APOL1, APOL3, APOL4, APOL6, ARF4, ARHGAP30, ARHGEF9, ASCC3, ATF7IP2, ATP10D, B2M, BATF2, BCO1, BIN2, BIRC3, BST1, BST2, BZW1, C2, C2CD4B, CAPN8, CAPS2, CARD16, CASP1, CASP10, CASP5, CASP7, CASP8, CBX7, CCDC183, CCDC88B, CD274, CD276, CD7, CD74, CDC25B, CDKN1A, CEACAM6, CERKL, CFB, CGN, CIITA, CIMAP1B, CKAP4, CLIC5, CMPK2, CNN2, COL17A1, COTL1, CSF3R, CSRP1, CTSO, CTSS, CX3CL1, CXCL1, CXCL10, CXCL2, CXCL6, CYP4F3, DAPP1, DCLK2, DDX60, DDX60L, DEXI, DHX58, DOCK4, DTX3L, EIF4G1, EPSTI1, ETV7, FAM167B, FAXDC2, FBXO6, FFAR2, FGD2, FHOD3, FLI1, FN3KRP, FNDC3B, FSD1L, GAB3, GALK1, GBP1, GBP2, GBP3, GBP4, GDPD5, GIMAP2, GLRX3, GLUL, GRINA, GSTM3, H2AX, HERC5, HERC6, HK2, HLA-B, HLA-DMA, HLA-E, HPSE, HSD3B7, IDE, IDO1, IFI16, IFI27, IFI35, IFI44, IFI44L, IFI6, IFIH1, IFIT1, IFIT2, IFIT3, IFIT5, IFITM1, IFITM2, IFITM3, IL12RB1, IL15, IL18, IL1B, IL7, INCENP, IRF1, IRF7, IRF9, ISG15, ITGA2, ITGA4, ITGA6, ITGB2, ITGB6, JAK2, KIAA0930, KIF18B, KNL1, KRT18, KRT20, LAP3, LAPTM5, LDLRAD4, LFNG, LHX4, LIF, LIG4, LILRB2, LIMK1, LITAF, LRIG1, LRRC1, LRRC59, LYRM7, MAFF, MAML2, MAP3K8, MATN2, MCL1, MEF2C, MICB, MLKL, MMP1, MR1, MUC1, MX1, MX2, MXD1, N4BP2L1, NAF1, NCALD, NCKAP1L, NCKAP5L, NLRC5, NMI, NOS2, NT5C3A, NUP210, OAS1, OAS2, OAS3, OBSL1, OGFR, P2RX7, P2RY2, PABIR3, PANX1, PARP10, PARP12, PARP14, PARP3, PARP9, PFKFB3, PFKFB4, PGK1, PHF1, PHLDA1, PIM2, PLAAT4, PLAC8, PLEK2, PLEKHF1, PLEKHG4, PLSCR1, PML, PPIC, PPP2R3A, PRDM1, PRUNE2, PSMB10, PSMB2, PSMB8, PSMB9, PSMC4, PSME1, PSME2, PSMG3, QTRT1, RAB24, RALGDS, REC8, RELL2, RFK, RFX5, RHBDF2, RIGI, RIMS3, RIPK2, RIPK3, RNF149, RNF213, RP2, RPS6KA2, RRAGC, RRBP1, RTP4, RUFY4, S100A14, S100A16, SAMD9, SAMD9L, SBNO2, SDCBP, SECTM1, SERPINB1, SHFL, SHISA5, SLC1A1, SLC25A45, SLC2A1, SLC39A7, SLC49A4, SLC52A2, SOCS1, SP100, SP110, SP140L, ST8SIA4, STAT1, STAT2, STK17A, SYNGR2, TACC3, TAF13, TAP1, TAP2, TBC1D2, TBC1D9, TIMM17A, TLR3, TMC5, TMED3, TMEM106A, TMEM116, TMEM140, TMEM176B, TMEM198, TMEM54, TNFSF10, TNFSF13B, TNFSF14, TNIP3, TP53I13, TPM1, TPMT, TRABD2A, TRAFD1, TRIM17, TRIM21, TRIM22, TRIM40, TRIM69, TSPAN1, TTC39B, TTYH3, TUBA1C, TUBA4A, TUBB4B, TYMP, UBE2L6, UPP1, WARS1, XAF1, XRN1, YPEL2, ZBP1, ZBTB20, ZBTB39, ZC3H12A, ZC3H6, ZNF117, ZNF671, ZNFX1
Column: mmc1.xlsx-Supplementary_Table_23-Unnamed_49
Caption: Supplementary Tables 1-16, 18-20, and 22-24

Genes (319): ABCA1, ABCC1, ABCC2, ABCD1, ABHD3, ACKR1, ACOT7, ADAM15, ADGRG7, ADH1C, AGFG2, ALDH1A1, ALDOB, ALPI, ANKH, ANKS4B, ANLN, ANXA4, AOC1, AP1M2, APOA1, APOA4, APOB, APOL1, ARFGEF3, ARHGAP44, ARHGEF38, ASAP3, ASPM, ATP2C2, B2M, B3GALT5, B3GNT6, B3GNT7, BAIAP2L1, BDH2, BNIP3, BNIP3L, BTN3A1, C1QB, C2CD4A, C2CD4B, CAMK1D, CASD1, CASZ1, CCDC28A, CCNA2, CD274, CD55, CDC42BPA, CDHR2, CDK1, CEACAM1, CEACAM5, CEACAM6, CENPE, CENPF, CERKL, CGNL1, CHST11, CKAP4, CLMN, CLTB, CMPK2, CMTM4, CORO2A, CPS1, CREB3L1, CTDSPL, CTSL, CUBN, CUEDC1, CXCL1, CXCL3, CYBRD1, CYTH3, DAGLA, DENND1B, DGAT1, DGKZ, DNASE1, DPF3, DSE, DYRK2, EFNA2, EGLN3, ENDOD1, ENTPD7, EPHA2, EPHB2, EPSTI1, ERBIN, ERO1A, ERRFI1, ESRP1, EXOC6B, EXPH5, EZR, F11R, FABP2, FBP1, FGD3, FHL2, FLRT1, FPR3, FSCN1, FUT3, FUT6, FZD9, GAB1, GALE, GALNT5, GBA3, GBP1, GBP2, GK, GLRX, GNA11, GNB4, GTPBP1, HCLS1, HK2, HLA-B, HMGCS1, HMOX1, HSD11B2, HSD17B7, IFI27, IFI44, IFI44L, IFI6, IFIH1, IFIT1, IFIT2, IFIT3, IFITM3, INSIG1, IQGAP3, IRF4, IRF7, ISG15, ITGA4, ITGA6, ITM2C, KCNJ13, KHK, KIAA1217, KIF11, KIF18B, KIF23, KRT19, LAMB3, LDHA, LGR4, LIPG, LMF2, LMO4, LPGAT1, LY6E, MAGI1, MALRD1, MAML3, MANSC1, MCL1, MDK, MEP1B, MET, MFSD12, MFSD2A, MGAM2, MIPOL1, MISP, MKI67, MPEG1, MS4A8, MSMO1, MT1F, MT1G, MT1H, MTTP, MTURN, MUC20, MX1, MYO5C, MYRFL, NAMPT, NCOA7, NEO1, NFE2L3, NHSL3, NLRC5, NRARP, NT5C3A, NT5DC3, NUB1, NYNRIN, OAS1, OAS2, OGFRL1, OTC, OXCT1, P4HA1, PAQR3, PARM1, PARP10, PARP14, PAWR, PDIA4, PDK2, PDLIM1, PEBP1, PFKFB4, PHLPP2, PIK3CD, PIK3R5, PKP2, PLAAT4, PLAC8, PLCB3, PLCE1, PLEKHO2, PLK1, PLXNA2, PLXND1, PML, PPM1L, PROM2, PRR5L, PRSS8, PSMA3, PTTG1IP, PXDC1, RAB25, RAB27B, RAB40B, RANBP17, RASSF6, RIOK3, RIPOR1, RNF19B, RNF213, RORC, S100A10, S100A6, SACK1E, SAT2, SBNO2, SC5D, SDCBP2, SECTM1, SELENOP, SERINC5, SERPINA1, SERPINB1, SERPINB8, SIPA1, SLC15A1, SLC16A3, SLC23A1, SLC29A1, SLC2A3, SLC35A2, SLC35A3, SLC37A4, SLC43A2, SLC44A4, SLC4A4, SLC5A12, SLC6A8, SLC7A7, SLC7A9, SMPD3, SNX20, SOCS3, SOD2, SOX5, SQLE, SQSTM1, SSR3, ST14, ST3GAL1, STARD4, SYT2, TACC2, TCEA3, TCIM, TCN2, TDRD7, TFEC, TGFB1, THBD, TIMP1, TINAGL1, TKFC, TMEM8B, TMEM98, TNFRSF21, TNFSF10, TOMM40, TPM4, TPRN, TPX2, TRIB2, TRIM15, TRIM22, TRPM4, TSHZ1, TTC39A, TYMP, UGT1A7, WARS1, WNK2, XAF1, XRN1, ZBTB10, ZC3H12A, ZCCHC14, ZNF662, ZNF703
Column: mmc1.xlsx-Supplementary_Table_23-Unnamed_56
Caption: Supplementary Tables 1-16, 18-20, and 22-24

Genes (556): AADAC, ABCA1, ABCC1, ABCC2, ABCC3, ABCD1, ABCD2, ABCG5, ABHD3, ACE, ACOT11, ACOT7, ACP5, ACTR3C, ADAM15, ADAM9, ADAMTSL1, ADCY4, ADGRG4, ADGRG7, ADH1C, AGMO, AGPAT1, AGPAT2, AIG1, ALDH1A1, ALDOB, ALDOC, ANKH, ANKRD61, ANLN, APOA1, APOB, APOC3, AQP1, ARFGEF3, ARHGAP11B, ARHGAP18, ARHGEF10L, ARHGEF38, ASAP2, ASAP3, ASL, ASPM, ATAD3B, ATOH1, ATP2C2, B2M, B3GALT5, B3GNT6, B4GALT5, BAIAP2L1, BCL10, BDH1, BDH2, BEAN1, BNIP3L, BPHL, BUB1, C11orf96, C1orf116, C2CD4B, C2orf72, C3orf70, C8orf33, CACNA1D, CALML4, CAMK1D, CAPG, CAPS2, CARD8, CASP7, CCDC39, CCL25, CCN4, CCNB1, CD55, CD81, CD82, CDC25B, CDC42BPA, CDC42EP2, CDCP1, CDK1, CDYL2, CEACAM1, CEACAM6, CENPE, CERKL, CFB, CHEK1, CHI3L1, CHST11, CIP2A, CISD1, CLDN15, CLMN, CMKLR1, CMPK2, CMTM4, CNST, CNTNAP1, COL10A1, CORO2A, CPO, CPS1, CRACR2A, CTDSPL, CTSD, CTSL, CUBN, CUEDC1, CXCL1, CYB5A, CYBRD1, CYRIA, DAB1, DBF4, DBN1, DDX60, DEDD2, DENND1B, DGAT1, DGKD, DGKZ, DHCR7, DHX58, DNAJB9, DNASE1, DOP1B, DPF3, DPY19L1, DSG3, DST, DUSP5, DYRK2, ECSIT, EFNA1, EFNA2, EGLN1, EGLN3, EHD4, ELAPOR1, ENG, EPAS1, EPHB2, EPSTI1, ERBIN, ERMP1, ERRFI1, ESPL1, ESR2, ESRP1, ESRP2, EXOC6B, EZR, F11R, FAAH, FABP6, FAH, FAM167B, FARP1, FAXDC2, FBP1, FGD3, FGGY, FGL2, FHL2, FLRT1, FMNL3, FOXM1, FOXP2, FPR3, FRMD3, FSCN1, FSD1L, FSD2, FUT2, FUT3, FXYD3, FZD9, GAB1, GADD45A, GALE, GALK1, GALNT5, GAN, GATM, GBA3, GBP1, GBP2, GCA, GCHFR, GFOD1, GFPT1, GK, GLRX, GNA11, GPRC5A, GPRIN2, GRAMD1B, GSTO2, GTPBP1, H2AZ1, HDAC7, HERC5, HID1, HIP1, HK2, HMGCS1, HNMT, HOXC4, HRH1, HSD17B7, ID1, IDI1, IFI27, IFI44, IFI44L, IFI6, IFIH1, IFIT1, IFIT2, IFIT3, IFIT5, IFITM2, IFITM3, IFNAR2, IL15, IL17RC, IL1RAP, IMPA2, INCENP, INPP1, INSIG1, IQGAP3, IRF7, IRF9, IRS2, ISG15, ISG20, ITGA2, ITGA6, ITGB6, ITM2B, ITM2C, JPT1, KAZN, KCNC4, KCNH8, KCNJ13, KCNMA1, KCTD5, KDM8, KHK, KIAA0513, KIAA1217, KIAA1549, KIF18B, KIF20B, KIF23, KITLG, KIZ, KRT19, LAMB3, LAMC2, LDHA, LDLR, LGR4, LIPG, LMO4, LOC400499, LPGAT1, LPL, LRP4, LRP6, LRRC1, LRRC28, LRRN3, LSR, LY6E, MALRD1, MAML3, MANSC1, MAP3K10, MAP3K12, MDK, MFSD2A, MGAM2, MGAT5, MICAL2, MIGA2, MINDY1, MIPOL1, MISP, MKI67, MLKL, MOCOS, MPEG1, MPI, MPP1, MS4A8, MSN, MT1E, MT1F, MT1G, MT1H, MT2A, MTSS1, MTTP, MTURN, MUC20, MVK, MX1, MYLIP, MYO15A, MYO1E, MYO5C, MYRFL, NCAPD2, NCAPG, NCKAP5L, NCOA7, NCR3LG1, NDRG2, NECTIN2, NEO1, NFE2L3, NIPAL2, NME9, NOVA1, NPR2, NR4A2, NRARP, NRP2, NT5C3A, NT5DC3, NT5E, NYNRIN, OAS1, OAS2, OTC, OXCT1, P2RY2, P4HA1, PACC1, PAQR3, PARD6B, PARP14, PARVG, PATJ, PAWR, PDE10A, PDGFB, PDK2, PDZD7, PEBP1, PEPD, PERP, PFKFB4, PFKP, PHYHIPL, PID1, PIGN, PIGR, PITPNM1, PKN1, PKP2, PLAAT4, PLAC8, PLAG1, PLB1, PLCB2, PLCB3, PLD3, PLEKHB1, PLK1, PLPPR2, PLXNA2, PML, POFUT4, PPIC, PPM1L, PPP1R1B, PPP2R5B, PRCP, PRDM11, PRDX5, PRKACB, PROM2, PRPF40B, PRSS3, PRSS8, PRUNE2, PTAFR, PTPN3, PTPRH, RAB15, RAB23, RAB25, RAB27B, RAB40B, RBP2, RDH10, REC8, REEP6, RGS14, RHOC, RIMS3, RIPOR1, RMC1, RNF145, RNF213, RNF26, RORC, RRAGC, RTP4, RUBCNL, RUNX2, S100A10, SACK1E, SAMD12, SAT2, SC5D, SCARB1, SCARF1, SDCBP2, SEC14L2, SEC16B, SECTM1, SERINC5, SERPINB1, SERPINB6, SERPINB8, SESN2, SH2D3C, SH2D4A, SH3KBP1, SHFL, SIPA1, SLC15A1, SLC16A3, SLC16A4, SLC23A1, SLC25A22, SLC25A28, SLC29A1, SLC2A2, SLC2A3, SLC30A1, SLC31A1, SLC34A3, SLC35A3, SLC39A4, SLC40A1, SLC43A2, SLC43A3, SLC44A3, SLC44A4, SLC4A4, SLC5A12, SLC5A3, SLC5A4, SLC5A9, SLC6A8, SLC7A7, SLC7A9, SLCO2A1, SLFN11, SMAD9, SMLR1, SMPD3, SOCS3, SOD2, SOX6, SPATA18, SPATS2L, SPRED2, SPTB, SQLE, SQSTM1, SSBP2, ST3GAL1, STAMBPL1, STARD4, STARD8, STC1, STXBP6, SULT1E1, SYT2, TAFA2, TANC2, TAS2R3, TBC1D24, TBC1D9, TCEA3, TCIM, TCN2, TDRD7, TDRP, TGFB1, TIGD1, TINAGL1, TKFC, TMC3, TMC4, TMEM127, TMEM198, TMEM54, TMEM74B, TMEM8B, TMEM98, TMSB4X, TNFRSF21, TNFSF10, TNFSF15, TNIK, TOX3, TPM4, TPRG1L, TPX2, TRANK1, TRDMT1, TRIM15, TRIM16, TRIM22, TRIM40, TRIM5, TRPM4, TRPM6, TSHZ1, TSPAN1, TSPAN8, TUBG2, TYMP, UBE2D1, UBE2E2, UPP1, WARS1, WDFY2, WDR62, WIPF1, WNK2, XAF1, XRN1, ZBTB10, ZBTB46, ZC3H12A, ZCCHC14, ZDHHC18, ZNF267, ZNF350, ZNF395, ZNF662, ZNF703, ZNF775
Column: mmc1.xlsx-Supplementary_Table_23-Unnamed_57
Caption: Supplementary Tables 1-16, 18-20, and 22-24

Genes (416): AADAC, ABCA5, ABCE1, ACE2, ACKR4, ACOX1, ACSF2, ACSL5, ACSS2, ACTN4, ACY3, ADAM8, ADGRG7, AGR2, AHCYL2, AKR1B10, ALAS1, ALDOA, ALDOB, ANKRD9, ANO6, ANPEP, ANXA2, ANXA4, ANXA6, AOC1, APOA4, APOB, APOL2, APOL3, APPL2, ARFGAP3, ARFGEF3, ARHGAP9, ASAP2, ASB13, ATAD3A, ATOSB, ATP1B3, ATP9A, B2M, B3GALT5, B3GNT7, BAIAP2L1, BHLHE40, BLCAP, BMAL2, BNIP3, BNIP3L, C21orf58, C2CD4B, CA13, CAB39, CALCOCO1, CALD1, CALHM2, CALR, CAPN1, CASP10, CASZ1, CCDC28A, CCL25, CCNG2, CD40, CD55, CDCP1, CDH1, CDHR3, CDHR5, CDK4, CDKN1A, CDKN2B, CDS1, CEACAM1, CEACAM5, CEBPB, CFB, CHEK1, CHMP4B, CHST5, CIPC, CLCN5, CLDN4, CLIC5, CLMN, CMPK2, CNKSR3, CNST, CORO2A, COX6A1, CTDSPL, CTSD, CTSZ, CTTNBP2NL, CXADR, CXCL2, CXCL3, CYP2C18, CYP2C19, CYP2S1, CYP3A5, DAB2IP, DDX21, DEFA5, DGKD, DNAJC10, DNM2, DNMBP, DPEP1, DSC2, DSG2, DSP, DTX3L, DUOX2, DUSP5, EEF2K, EFNA1, EGLN3, EIF5A2, ELF3, EMP3, ENDOD1, ENPEP, EPCAM, EPHA2, EPSTI1, ERBB3, ERO1A, ERRFI1, EXOC6B, FCGRT, FDPS, FERMT2, FGR, FHIP1B, FHL2, FLVCR1, FLVCR2, FOSL2, FRMD3, FTL, FZD5, GALE, GCNT2, GDA, GJA1, GLYCTK, GM2A, GNA11, GNG12, GNPNAT1, GOLPH3L, GP2, GPD1, GRN, GTPBP1, GUCA2A, HBP1, HCN3, HELZ2, HES1, HHLA2, HIF1A, HKDC1, HLA-B, HNF4G, HYAL2, IARS1, IFI27, IFI44, IFI44L, IFI6, IFIH1, IFIT1, IFIT2, IFIT3, IFITM1, IFITM3, IFNGR2, IGFBP3, IGSF3, IL10RB, INAVA, INSIG1, IRF1, ISG15, ITGA6, ITM2C, JADE1, JUNB, KCNK6, KCTD5, KDELR3, KHK, KIAA1671, KLC4, KRAS, KRT20, LAMB2, LAMB3, LAP3, LCN2, LDHA, LGALS1, LGALS4, LGR4, LGR5, LIPH, LPCAT1, LRP4, LSR, LSS, LY6E, MACIR, MAF, MAGI1, MAML3, MANF, MAP2K3, MAPK3, MAPK6, MCM2, MCM3, MDK, MEP1A, MEP1B, MET, MGAM, MINDY1, MINK1, MKNK2, MMP1, MPC1, MSH6, MSMO1, MTMR11, MTTP, MUC13, MUC2, MX1, MXD1, MYO1E, NBR1, NDRG1, NHERF4, NOS2, NR1I2, NT5C3A, NUB1, NYNRIN, OAS1, OAS2, OAS3, ODC1, OLFM4, OTUD1, P2RX4, P4HA1, PAG1, PAM, PARP14, PARP3, PARP9, PCK1, PCNA, PCSK5, PDE9A, PDGFD, PDK3, PDZK1IP1, PEPD, PER1, PEX26, PFKFB3, PGM3, PIM1, PIM3, PLA2G2A, PLAAT4, PLAC8, PLEKHH1, PLLP, PLOD2, PLSCR1, PLXNA2, PML, PMM1, PNO1, POF1B, PPARA, PPP2CB, PRDX6, PRKAB2, PROM2, PRR13, PRR5L, PRSS3, PRSS8, PSAP, PSMA3, PSMB8, PSME1, PSME2, PTPRF, PTTG1IP, PUM3, QPRT, RAB11FIP5, RAB40B, RABAC1, RALB, RASSF6, RBP2, RDH11, RECK, REG4, RGS2, RHOB, RIOK3, RNF128, RNF149, RNF19B, RRAGC, S100A14, S100A16, SAMD9L, SAT1, SCD, SDCBP2, SEMA3C, SEMA3D, SEMA4B, SEMA6A, SERPINA1, SERPINB1, SERPINB5, SGK1, SHROOM3, SIAE, SLC16A3, SLC22A23, SLC25A23, SLC25A37, SLC26A3, SLC27A4, SLC2A1, SLC35A3, SLC49A4, SLC4A4, SLC5A12, SLC6A4, SLC6A8, SLC7A2, SLC7A9, SMARCA1, SMIM24, SMOC2, SMPD3, SMPDL3A, SNRPG, SOCS3, SORL1, SPINK4, SPINT1, SQLE, SREBF2, SRPRB, ST14, ST3GAL2, ST3GAL4, ST6GALNAC1, ST6GALNAC6, STAT1, STK17B, STRADB, SUSD6, TACC2, TCF7L2, TDRD7, TFF3, TINAGL1, TMC4, TMEM100, TMEM127, TMEM176A, TMEM37, TMEM45B, TMEM63B, TMEM8B, TMEM94, TMIGD1, TNFRSF21, TNFSF10, TOMM40, TOR1AIP2, TRAK1, TRIM22, TRPS1, TSHZ1, TUBA1C, TWSG1, UBE2L6, UGCG, URB2, VDAC2, VEGFA, VIM, VSIG10, WARS1, WDR76, XAF1, YPEL3, YPEL5, ZBTB10, ZKSCAN1, ZNF395
Column: mmc1.xlsx-Supplementary_Table_23-Unnamed_61
Caption: Supplementary Tables 1-16, 18-20, and 22-24

Paper: PMC7516468 (part 7 of 9)
